Gene lists read by software from the paper's tables and supplementary files (Rummagene). Names were converted to human gene symbols, whatever the organism studied; row order is not kept.

Genes (10): DKK1 SP7 GIT2 CXCR2 RRM1 ESR1 BCAR1 CSNK1A1 XYLT2 CREB1
Column: fcell-12-1354606.nxml-TABLE_2-Gene

Paper: PMC10919403
